Source: Rummagene, which extracts columns of genes from supplementary tables. Genes are given as human symbols even where the study used another organism, and not in the table's order.

Genes (10): CD93, NBL1, DPY30, VEGFC, CC2D1A, ADH4, DNPH1, CNTN1, BCAN, PXN
Column: fmed-12-1649918.nxml-Table_2-Hub_protein

Genes (16): RNASE3, CCL17, DBNL, CA13, MPIG6B, SNAP23, SKAP2, PDLIM7, CORO1A, CRACR2A, CD40LG, FKBP5, EREG, CD69, SRC, EGF
Column: Data_Sheet_1.pdf-3-Protein

Genes (14): PTPN1, TBCB, PMVK, DNAJA2, SNAP29, CRKL, DIABLO, KRT5, DOK2, ARHGEF12, MAP2K6, GP6, TNFSF14, CCL26
Column: Data_Sheet_1.pdf-4-Protein

Genes (17): FYB1, GYS1, TBC1D23, TYMP, ARSB, CCL22, BIN2, YES1, EDAR, OSM, SULT1A1, CALCOCO1, SLC27A4, CCL13, CCL7, MMP8, CCL18
Column: Data_Sheet_1.pdf-5-Protein

Genes (17): TGFA, WFDC12, OLR1, EIF4B, MGLL, DPP7, CIAPIN1, STX4, CC2D1A, SCAMP3, GLB1, CASP8, CCL27, SUSD1, CASP2, LBR, PRDX5
Column: Data_Sheet_1.pdf-6-Protein

Genes (17): MAP3K5, IRAG2, PVALB, MNDA, BTC, EIF4G1, ERBIN, AZU1, CLC, CLEC1B, ATOX1, PADI4, MMP9, TNC, PSIP1, IL13, PLXNA4
Column: Data_Sheet_1.pdf-7-Protein

Genes (16): CDKN2D, DNMBP, BANK1, MANF, MMP12, ATP5IF1, TACC3, TBC1D5, CASP10, TMSB10, MPO, ANXA11, FADD, DPY30, DCTPP1, SDC4
Column: Data_Sheet_1.pdf-8-Protein

Genes (16): LAT2, CEACAM8, SAMD9L, CASP3, PI3, IRAK1, F11R, S100A12, TRIM21, NID2, ILKAP, ZBTB17, CDKN1A, BAX, NT5C3A, DAG1
Column: Data_Sheet_1.pdf-9-Protein

Genes (16): APBB1IP, SERPINB8, PAG1, INPP1, DSG3, LY6D, NFATC1, CLEC4D, FEN1, PRTN3, CLIP2, SEMA4D, METAP2, NSFL1C, BAG3, SIAE
Column: Data_Sheet_1.pdf-10-Protein

Genes (17): IQGAP2, VSIR, DARS1, BLMH, NADK, AXIN1, HSPA1A, CASP1, TJAP1, IL6, TARBP2, PPP1R2, DFFA, MYO9B, CRADD, PLIN3, RNF41
Column: Data_Sheet_1.pdf-11-Protein

Genes (17): MAEA, PPIB, ICA1, SERPINB1, TNFRSF8, SIRT2, HBEGF, STAT5B, THOP1, PRKAB1, SETMAR, ANGPT1, STX16, MAD1L1, ENO1, FKBP4, HSPB1
Column: Data_Sheet_1.pdf-12-Protein

Genes (16): NCF2, HNRNPK, CLC, S100A12, TNC, RASSF2, CCL18, FEN1, CCL26, TMSB10, STAT5B, CCL22, CCL17, PI3, MNDA, RNASE3
Column: Data_Sheet_1.pdf-13-Protein

Genes (17): MMP12, NBN, KRT5, LBR, HDGF, IL13, TYMP, PXN, APEX1, MMP8, CCL7, TBCB, DPY30, EGLN1, APBB1IP, CORO1A, ZBTB17
Column: Data_Sheet_1.pdf-14-Protein

Genes (16): MAD1L1, SRP14, SERPINB1, PFKFB2, NMNAT1, IRAG2, MGMT, NADK, DCTPP1, FMNL1, PRTN3, OLR1, PTPN6, CCL27, AZU1, CDH3
Column: Data_Sheet_1.pdf-15-Protein

Genes (5): PPP1R2, CASP1, NDRG1, MPO, EIF4G1
Column: Data_Sheet_1.pdf-16-Protein

Genes (1239): GPKOW, FABP2, ODAM, SIGLEC7, CDSN, MDK, FGR, ENPP2, EIF4B, CASP2, CA13, TNFRSF13C, CNTN5, PRKAB1, CXADR, SERPINB6, EPS8L2, CXCL10, CC2D1A, PHOSPHO1, PTPN6, HEXIM1, SOD2, AKR1C4, DSC2, RETN, DUSP3, SFRP1, CDH5, MYOC, MANSC1, PPIB, STK24, CCL7, FST, COL4A1, CD8A, CHL1, NADK, HGS, CD33, CD14, EBAG9, LGMN, CPB1, NTF3, PCDH17, LY9, FOLR1, F2R, CXCL3, SSC5D, APEX1, TNFSF13B, XG, CD200R1, VEGFC, EZR, LTA, LAT, GAL, REG1A, SPON2, RGMB, MERTK, PI3, PLA2G1B, CDHR1, SLC39A14, HSD11B1, GLRX, GALNT10, CCL15, CRIP2, NUCB2, SNCG, FABP5, MYO9B, CRH, CALB2, TNFRSF11A, F9, CASP1, CCL13, PRKRA, SCARF1, IL5RA, BACH1, IRAK4, CD244, INPP1, NPM1, PKLR, EDAR, NAAA, SEZ6L2, MMP10, VEGFD, AKT3, PLAUR, GSTA1, CGA, WFIKKN1, MVK, PNLIPRP2, AMFR, PQBP1, TPMT, TMPRSS15, RNASE3, CASP3, CNDP1, GCNT1, PRSS8, DSG3, LY96, WFDC12, CANT1, DPEP1, BMP4, LHPP, ITGB6, CORO1A, PTK7, SNAP29, FGF23, RSPO3, CCL26, ATOX1, FOLR2, CEBPB, ADA2, GNLY, COL6A3, CHI3L1, SORD, TACSTD2, IRAK1, CDON, SLC27A4, ATP5IF1, METAP2, PTPRM, GAS6, MOG, CCL17, HARS1, CD300E, GPNMB, NPY, EPCAM, IGF2R, AGRN, SETMAR, NT5E, GGT1, IFNLR1, CD4, GLB1, PPP1R2, SCG2, GP2, PTPRF, PLAT, PFKFB2, CD40, RSPO1, FOXO1, ERBB4, DAG1, HLA-DRA, REG3A, SLITRK2, CA1, IGFBP4, CDKN2D, LILRB4, RABGAP1L, SERPINA11, DDC, ADAM23, TNFRSF12A, ITGAM, CCL5, CD164, PDCD5, TGFA, CD84, DPP6, ANXA4, IL7R, CRIPTO, PLTP, GDF15, GSTA3, GKN1, XPNPEP2, MNDA, ADGRG1, MPIG6B, CRHBP, IL13RA1, KIRREL2, SDC4, CDC27, MGMT, CRISP2, IL10RB, LILRB2, SUSD2, EPO, CXCL11, FGF21, KLK10, EGLN1, SFTPA2, SCAMP3, CARHSP1, HSPB1, ARSB, IL4R, TPP1, CLEC4C, SERPINB8, FLT4, ANGPTL4, CTSO, TNFRSF8, PRDX6, CPXM1, PPCDC, CDH6, UBAC1, TACC3, CCL25, FXN, FKBP7, VWC2, HSPA1A, CLSTN1, PILRB, CLEC4A, SEMA3F, ENTPD2, HAVCR1, TXNDC15, FCRL3, PPME1, CCN4, HAVCR2, LGALS8, HTRA2, CRNN, MIF, POLR2F, CALCOCO1, PAG1, TNFRSF10A, IL1RN, IL19, ALDH3A1, KLRD1, S100A4, TJAP1, ADCYAP1R1, SIAE, TDRKH, CGREF1, TNFRSF6B, EGF, CEACAM8, ARHGAP1, CNTNAP2, DARS1, SLC39A5, LXN, CAPG, PDGFRA, HMBS, VIM, IL12B, MDGA1, PTPRS, ADAMTS15, CCL21, LAG3, MFAP5, VTCN1, CEP85, CKAP4, IL18RAP, TNR, HAO1, PDGFB, FMNL1, CD163, CES1, ALPP, ANKRD54, RTBDN, MEP1B, MARCO, IL32, LCN2, COMP, PLXNA4, CETN2, SDC1, LBR, CCL14, DPT, TNFRSF19, APOM, DFFA, OMG, TIMP3, TAFA5, BOC, FCN2, XCL1, SPINK1, PDCD1, DNER, DKK3, TPSAB1, HNMT, AGER, ADGRG2, IL17F, TXLNA, STC1, CXCL16, VNN2, RGMA, VTA1, ANXA10, BANK1, FCAR, SKAP1, ENO2, CXCL12, TFRC, PM20D1, FLT3LG, CLC, ITGB5, CA12, DLK1, SCLY, CCN5, IGSF8, SFTPD, FUS, PDGFA, FRZB, SMOC2, NCAN, BST1, CCL22, KIR3DL1, TGFB1, CPE, PVR, PPP1R9B, IL16, KLK11, GRPEL1, BMP6, LYPD1, DBNL, TNFSF14, SELP, CD207, NECTIN4, CST3, AZU1, VSTM1, DSG2, GDF2, ACP5, CNST, TYMP, IFNGR1, GSAP, ANGPTL2, PRL, VCAM1, TXNRD1, ITM2A, SERPINB9, KCNIP4, CCDC80, PDLIM7, PPP3R1, GZMH, CA4, STIP1, IL34, CSF2RA, APLP1, ISLR2, IL6R, MATN2, SLAMF7, DDR1, LDLR, ART3, ISM1, CCL19, WIF1, MPO, WNT9A, ERBB2, BCAM, TXNDC5, KITLG, FLT3, RASSF2, DNMBP, SPINT2, EFEMP1, DIABLO, CD74, SERPINE1, TBC1D5, EGFL7, CCL20, TCN2, SIGLEC10, CRELD2, TNFRSF21, YES1, PSME1, PLA2G10, FUT8, TGFBI, GYS1, KYNU, KRT19, FEN1, ADAMTS8, AKT1S1, CES3, IL17A, CA2, CDHR5, HPCAL1, ADGRE2, MMP8, VASN, SNAP23, SOD1, MEGF9, L1CAM, KYAT1, ANGPTL3, PLXNB2, PGLYRP1, SEMA7A, S100P, ENAH, NOTCH3, MED18, S100A16, PODXL2, SPINT1, BST2, ICA1, IL6, PECAM1, STAMBP, JUN, TPPP3, GHRL, TFPI, ADAMTS16, ACP6, PTX3, F7, ATXN10, EIF4EBP1, CDH2, CNTN4, ABL1, ABHD14B, DNAJB8, CLEC10A, NDRG1, GFRA3, FCRL2, KLK13, MAP2K6, STX4, TFF2, KLK8, IL15RA, KIT, NELL2, CELA3A, CD28, PVALB, MFGE8, SPRY2, SIGLEC6, SEMA4C, EPHA1, THBS4, TNFRSF1B, PXN, IL1RAP, SPOCK1, KLK14, RBKS, CDH3, AOC3, MAEA, MEPE, PROK1, RAD23B, CST7, EPHB6, NCR1, RBP2, IGFBP1, PDGFC, CD63, RTN4R, GALNT7, S100A12, MMP12, NOS1, LAIR2, FABP9, RCOR1, PLA2G15, THOP1, MMP3, BTN3A2, LGALS1, ST3GAL1, DCXR, ICAM5, CES2, DAB2, ULBP2, CREG1, CLEC1A, TNFRSF9, SULT1A1, CD5, MIA, PAEP, CPM, GMPR, MEGF10, IGSF3, LILRB5, MLN, MAD1L1, LTBP2, GLOD4, C4BPB, FYB1, RAB6A, DKK1, LAIR1, IGFBP3, DAPP1, CD22, NECTIN2, CTSL, CCN1, NPDC1, ACE2, SUSD1, THY1, SEMA4D, LAYN, CLPS, TFF3, FCRL1, PIK3AP1, AGR2, NRTN, MUC13, IL2RA, GH1, IL12RB1, HPGDS, BTN2A1, CRLF1, TYRO3, ESAM, SSB, ILKAP, CXCL6, PARK7, TNFRSF13B, FASLG, TCL1A, NRCAM, KLB, SLITRK6, BLVRB, CLEC14A, SMOC1, CA5A, CNTN2, ARSA, NPTX1, LRIG1, PTS, OLR1, PDGFRB, TNFSF13, IL13, QDPR, GDNF, ANGPT1, LAP3, KIR2DL3, RIGI, KRT14, NPTXR, SIRPB1, BRK1, C2, CPA1, HGF, NINJ1, NBL1, MZT1, NELL1, FGFBP1, CAMKK1, WFIKKN2, PRSS2, DLL1, KLK1, TRIM21, UMOD, TFF1, ICAM1, ICAM3, NTF4, CDH17, GRAP2, CHMP1A, PSME2, DCTPP1, CTRC, AKR1B1, RARRES2, CDH15, STC2, CD302, GCG, VSIR, UXS1, NUDC, HSPG2, CD34, OSM, TLR3, TGFBR3, SCARF2, AMBN, DRAXIN, REG1B, CCN2, CDNF, VMO1, COX5B, CD300C, PSMD9, SRPK2, SLC16A1, DCBLD2, SF3B4, ADM, NCF2, VAMP5, TBCB, SAMD9L, MAVS, TGM2, HNRNPK, TIMP4, AGXT, MSR1, SPP1, LTBP3, ACTA2, PSIP1, FCER2, CALB1, CA11, DPY30, LPL, ANPEP, B4GAT1, CR2, CPPED1, LEP, CD2AP, SUMF2, CD38, KLRB1, ANGPT2, TFPI2, GZMA, ROBO1, HBQ1, FKBP4, CHRDL1, PRKAR1A, LAMP3, INHBC, FCRLB, RBP5, GPR37, CST6, GLO1, LSP1, DNAJA2, TBCC, AXL, SPON1, GZMB, CD276, SORT1, IKBKG, SKAP2, GH2, PIK3IP1, NUDT2, LILRA5, CD70, IL17D, FCGR2A, PADI4, ICAM4, CD6, RNF41, ITGA5, PRCP, MSTN, CDKN1A, PROC, SLAMF8, ACY1, CDH1, TREML2, LGALS4, PPY, ADAM22, CRTAM, CSTB, EIF4G1, NCS1, KLK4, MME, SOST, FETUB, C2CD2L, PRDX5, SSC4D, CRKL, HMOX2, CCL11, PCOLCE, NEFL, HDGF, TNFRSF10C, LRRN1, SPINK5, AGR3, GALNT2, ICAM2, ADA, GPC5, CXCL9, ERBIN, LHB, PTPN1, TNFSF12, BGN, PLAU, TIE1, NUDT5, VAT1, GPC1, RP2, OSCAR, ALDH1A1, SNX9, SLAMF1, DKKL1, MGLL, CRADD, BPIFB1, LIFR, REG4, MAX, IPCEF1, DCTN1, HSPB6, CASP10, ADH4, EFNA1, SCRN1, ANGPTL7, HBEGF, HMOX1, CLUL1, CCL8, CFC1, NT5C3A, C19orf12, PILRA, APP, CD27, TNFRSF1A, F11R, CNPY2, DPP7, LGALS9, TNC, CD1C, RABEPK, SPARC, LILRA2, MCAM, CHGB, TNFSF11, GOLM2, IL22RA1, VPS37A, TREM2, TNF, AFP, SRC, CASP8, PDCD1LG2, CTSH, KEL, PTH1R, QPCT, FURIN, GOPC, FOLR3, ASGR1, CHRDL2, MSMB, SPARCL1, DPP4, LRP11, NID2, DDAH1, LAMA4, PRDX1, FSTL3, MMP9, TRAF2, ASAH2, EPHB4, OGN, HS3ST3B1, B4GALT1, CLEC11A, MSLN, COL1A1, BCR, CEACAM21, LBP, PBLD, CCN3, IQGAP2, SERPINA9, MAP4K5, DNAJB1, CHAC2, NTRK3, CD93, ARG1, PRSS27, SIGLEC1, S100A11, PRTN3, TNFRSF11B, LYPD3, FAS, LACTB2, MASP1, SUGT1, STX16, ROBO2, CD79B, AMY2A, LY6D, PLPBP, CST5, VSIG4, KRT18, THBD, SCGB3A2, LYN, IGFBP2, BCAN, CRACR2A, PCSK9, TNFSF10, STX8, ENO1, AMY2B, SLAMF6, MAPK9, GGH, VWA1, NAMPT, CNPY4, RHOC, ACAN, THBS2, IL18R1, RNASET2, RELT, GFAP, CD83, CA6, CSF3, MAP3K5, CALCA, NPPC, RILP, IGFBPL1, ENPP5, ITGB2, CTSC, BAG6, CA9, OGFR, COL9A1, FGF5, CCL3, LAT2, CCL16, ANG, EPHA2, IL10, NCAM2, CDC37, ACVRL1, CX3CL1, PLXNB3, TSHB, CXCL13, ENPP7, PADI2, CD46, SHMT1, ESM1, CCL27, XRCC4, PLXDC1, CLEC6A, STK11, MITD1, SPINK4, IL18, CLPP, GFER, CBLIF, HCLS1, SERPINA12, CA3, SORCS2, GPA33, PIGR, CXCL1, ATG4A, CCL28, CLEC7A, AREG, FCRL5, NFKBIE, NCAM1, NME3, LY75, ELOA, CCL23, HYOU1, SEPTIN9, TIMD4, TMSB10, MZB1, TBC1D17, GP1BA, PLIN3, AK1, LRRC25, CD109, F3, SPINK6, SMPDL3A, PGF, STAT5B, PEBP1, STX6, PRTG, PSPN, MMP1, CXCL5, APBB1IP, CD300LF, PMVK, FIS1, BTC, GP6, CCL4, IDUA, PSG1, TNFRSF4, CLEC5A, LILRB1, USP8, IL18BP, NPTN, COMT, CXCL17, FADD, WWP2, ZBTB17, DRG2, DPP10, ZBTB16, OBP2B, METAP1D, NRP2, MATN3, SLIT2, LGALS3, FABP4, LPCAT2, PSMG3, KIFBP, APOH, IL17RB, SH2D1A, FCRL6, FAM3B, GFRA1, THPO, GALNT3, TRIAP1, BAIAP2, CDCP1, FCGR3B, PTGDS, DOK2, CIAPIN1, CTSB, RET, NID1, RRM2, CTSF, SCARB1, IFNG, AMIGO2, PTPRN2, NOMO1, MILR1, PLA2G4A, C1QTNF1, SEZ6L, AGRP, TARBP2, CD69, ANGPTL1, FAM3C, BLMH, CCL18, CPA2, SH2B3, VEGFA, KAZALD1, NRP1, RARRES1, SERPINB1, MCFD2, HS6ST1, ADAMTS13, P4HB, CD274, SCGN, PPP1R12A, ATP6AP2, WARS1, DKK4, PEAR1, LTBR, IL36R, LRPAP1, SCGB1A1, CD160, IRAG2, DECR1, EDIL3, DBI, ITGA11, OXT, EDA2R, DCTN2, AHSP, WFDC2, KRT5, MMP7, CLEC1B, NUB1, IFNGR2, ST6GAL1, SELE, VWF, OMD, CSF1, GUSB, ADAM8, OPTC, PON3, NTRK2, AHCY, KLK6, AXIN1, TIMP1, MANF, ANXA11, HYAL1, CA14, ARHGEF12, CLEC4G, IL15, APRT, INPPL1, SCARA5, TBC1D23, ITGB7, GUCA2A, ITIH3, FCGR2B, ROR1, SIRPA, IL33R, BCL2L11, IL17RA, NBN, FAP, CTSD, CRTAC1, NXPH1, FABP1, CD200, VCAN, PAPPA, KDR, BAX, PARP1, ECE1, CTSV, CD300LG, CDHR2, SCG3, IL7, ADGRE5, PLIN1, SRP14, DSG4, RRM2B, CTRB1, BIRC2, FKBP5, IL1B, LEPR, LEFTY2, FABP6, CNTN1, TBL1X, JCHAIN, TNFRSF10B, CLIP2, RWDD1, CD209, SIGLEC9, GRN, FGF19, IL1R1, FLRT2, PLA2G2A, EREG, NSFL1C, NOS3, CLEC4D, CPVL, GSTP1, CD177, MB, CD40LG, TMPRSS5, MESD, PDCD6, CCL2, EFNA4, SMPD1, AARSD1, PAMR1, CCS, FUCA1, TNFRSF14, CXCL8, ANXA3, CLSTN2, NFATC1, BIN2, CBLN4, IL17C, MSRA, IGFBP6, TNXB, DNPH1, REN, CTSZ, BAG3, CCL24, LPO, CNTN3, NMNAT1, PLA2G7, MMP13, SIRT2, CD55
Column: Table_1.xlsx-Fig4_limmares_pts_vs_hc-Unnamed_0; Table_1.xlsx-Fig4_limmares_clus1_vs_clus2-Unnamed_0; Table_1.xlsx-Fig4_protein_mods-assay

Genes (56): IL6, DSG3, POLR2F, HSPA1A, KRT5, EZR, CCL22, IL13, TMSB10, WFDC12, BLMH, SETMAR, MAD1L1, PI3, MGMT, DFFA, CCL26, PLA2G4A, CCL7, METAP2, NUDC, BAG6, EIF4G1, CCL18, WWP2, IRAG2, RCOR1, TNFRSF8, PSIP1, IL16, IL32, IL2RA, TRIM21, FKBP4, CCL27, MMP12, APBB1IP, THOP1, INPP1, PPP1R2, BAG3, LY6D, IL19, TYMP, CDH3, ENO1, ZBTB17, SERPINB8, OGFR, TNC, CCL13, NUDT5, DCTPP1, NDRG1, PLIN3, CCL17
Column: Table_1.xlsx-Fig6b-Network_Graph_Input_-_correlations_between_hub_and_nodes

Genes (95): DNMBP, MAP3K5, PMVK, DNAJA2, SULT1A1, ERBIN, DBNL, PPIB, CDKN1A, CALCOCO1, SNX9, VSIR, DPP7, PRDX5, PVALB, PRKAB1, CASP3, NFATC1, PTPN1, MPIG6B, AXIN1, LAT2, HSPB1, CA13, FKBP5, EDAR, ICA1, ATOX1, CORO1A, NT5C3A, CASP2, CRKL, PLXNA4, CRADD, EREG, MYO9B, ANXA11, CRACR2A, SNAP23, NSFL1C, CIAPIN1, TACC3, MAP2K6, MAVS, ABL1, PDLIM7, SIRT2, MAEA, SNAP29, EIF4B, DARS1, TBC1D23, TBC1D5, F11R, SUSD1, GLB1, CLEC1B, STX4, GP6, ATP5IF1, CDKN2D, BIN2, GYS1, DOK2, FADD, SRC, YES1, SCAMP3, MANF, TBCB, SAMD9L, ARSB, TARBP2, DIABLO, EGF, SEMA4D, BAX, EIF4G1, TJAP1, SKAP2, STX16, SIAE, ARHGEF12, IRAK1, BTC, IQGAP2, PAG1, MGLL, CD69, DAG1, FYB1, CD40LG, BANK1, SLC27A4, CLIP2
Column: Table_1.xlsx-Fig6b-Unnamed_6

Genes (53): CEACAM8, PADI4, MNDA, FGR, OSM, FEN1, AZU1, ILKAP, STAT5B, ELOA, HDGF, IPCEF1, MMP8, NMNAT1, LPCAT2, LSP1, IKBKG, CASP10, OLR1, ARG1, LBR, APBB1IP, HCLS1, PFKFB2, APEX1, CEBPB, SRPK2, EGLN1, RNF41, S100A12, MMP9, CLEC4D, NADK, PPP1R2, SERPINB1, CASP1, NBN, HNRNPK, RASSF2, TNFSF14, FMNL1, PRTN3, S100A11, TGFA, CASP8, CLC, RNASE3, PTPN6, NPM1, SRP14, MPO, WWP2, NCF2
Column: Table_1.xlsx-Fig6b-Unnamed_12

Paper: PMC12676969
